Paper: PMC5145241
Gene lists read by software from the paper's tables and supplementary files (Rummagene). Names were converted to human gene symbols, whatever the organism studied; row order is not kept.

Column: ppat.1006031.s016.docx-0-Unnamed_0
Caption: for 24 hours with CMV-pulsed DCs pre-infected with the panel of viruses (Fig 4, **S5 Table**)  Concentrations of cytokines and chemokines in supernatants of T cells co-cultured with DCs infected with the panel of viruses.(DOCX)  Click here for additional data file
Genes (36): CCL1 CCL17 CCL2 CCL21 CCL27 CCL5 CCL7 CX3CL1 CXCL10 CXCL13 CXCL5 CXCL8 EGF FGF2 IL10 IL13 IL15 IL16 IL17A IL18 IL2 IL20 IL21 IL3 IL33 IL4 IL5 IL6 IL7 IL9 KITLG LIF TNFSF10 TPO TSLP VEGFA
